Source: Rummagene, which extracts columns of genes from supplementary tables. Genes are given as human symbols even where the study used another organism, and not in the table's order.

Genes (5): CCL2, ICAM1, TJP1, CXCL12, CDH5
Column: 12987_2019_Article_138.nxml--Gene
Caption: levels were performed by qRT-PCR using an ABI PRISM 7500 Sequence Detection System Version **1**  List qRT–PCR mouse primer sequencesRPL-19CLN-5ZO-1OccludinVE-cadherinICAM-1VCAM-1CCL2CXCL12

Paper: PMC6600885
